Paper: PMC3443446 (part 1 of 2)
Gene lists read by software from the paper's tables and supplementary files (Rummagene). Names were converted to human gene symbols, whatever the organism studied; row order is not kept.

Column: 1471-2164-13-190-S9.xls-28_genes-G6PC3
Caption: with a connectivity difference ≥10 only between networkE and networkF networks (See Additional file **9**)  Additional file 9Genes with large connectivity differences between networkE and networkF at 8 h  Click here for file
Genes (27): HOXD13 ATAD2 RFC3 PCDH10 ANKRD44 BHLHE41 RRM2 PHAX TRIP13 MIX23 MND1 TMEM17 SNAP25 CDKN1A SERPING1 IRF2BP2 ZNF395 ALAS1 WDR89 NDC80 GALNT3 PRKX OSBP QDPR BRCA1 IARS2 ARHGEF1

Column: 1471-2164-13-190-S9.xls-10_genes-G6PC3
Genes (9): PRKX PHAX ZNF395 BRCA1 MND1 MIX23 BHLHE41 SNAP25 SERPING1

Column: 1471-2164-13-190-S10.xls-99_genes-RPL7A
Caption: 99 genes out of the 482 common DE genes had a connectivity difference ≥ **10**  Additional file 10Genes with large connectivity differences between networkG and networkH at 24 h  Click here for file
Genes (94): CENPA MUC4 IL33R SAMHD1 SLC41A2 ZFHX4 SNTB2 AMPH CHD1L TPM1 CDH11 FADS2 APOBEC3B ACKR3 ANO9 RASSF9 LIG3 DPYSL4 RPS6KA2 MRPS18A LYRM4 YY1AP1 SDSL MNS1 DPT ITPRIP STIL ARAP3 UBE2E2 TAOK1 STARD7 NEK2 EXD2 ZNF18 ZNF654 FERMT3 KIF18A SH3KBP1 PIMREG WDR82 JOSD1 EHBP1 KIF23 STAG2 PPP1R3F MPC1 GRB10 DNM1L BHLHE22 ANLN CAT VCAN SLC25A14 MMP7 SLC19A3 COA8 BTN2A1 MYLK ZSWIM4 NDC80 VWCE KIF15 EDNRA ADORA2A ZNF423 HMMR SLC8B1 LURAP1L TMEM200A EXTL2 TMEM26 LOXL1 NR2F1 NINJ1 CHEK1 PRICKLE2 GSDMB ADH1B PKIG FAM110B METTL21A ZMIZ2 VGLL3 TCF4 POGLUT3 NRIP3 RACGAP1 NEDD4L GNRH1 RPUSD4 CTSL AURKA IL13RA2 NUSAP1

Column: 1471-2164-13-190-S7.xls-67_genes-GLT8D2
Caption: cGy networks and their biological processes are shown in Figure 10 (See Additional file **7**)  Additional file 7Genes with large connectivity differences between netGH1 and netGH2 at 24 h  Click here for file
Genes (63): KIF23 GLB1 INHBB CD58 ITPRIP PEX5 DLGAP5 SMPDL3A HARBI1 UGGT1 RAB40B LURAP1L TRIM6 HNMT TMBIM1 METTL21A VCAN ACKR3 ANO9 DLL1 ZFHX4 CDCA8 MON1B SIRPA NCAPG ADH1B KIF4A USP2 CCNB2 DOCK5 TRIM8 CHD1L EIF3D SLC2A12 DACT1 PPP3CC NR2F1 PRIM1 NUDCD2 AURKB ZNF654 ANGEL2 S100A2 PRKRIP1 CXCL12 ST3GAL3 VGLL3 TNFRSF1B C2CD4B UBE2C CDCA3 ARHGEF2 LXN CASP1 SLC26A11 MNS1 APOBEC3B GALK2 USP14 ZNF551 MPC1 P2RY11 KIDINS220

Column: 1471-2164-13-190-S7.xls-55_genes-MELK
Genes (52): C6orf47 ZNF337 PLEKHA5 YY1AP1 ASPM CENPA SAMHD1 BBX SYTL2 ATF5 TPD52L2 TOP2A FADS2 WDR55 CCDC25 BDKRB2 CHEK1 TCF4 DBN1 BRD3 BHLHE22 SYNE2 ZNF706 IRAK2 IDH1 SAMD14 EXD2 ARSK SLC25A26 APBA3 FERMT3 CDCA2 RPUSD4 STX2 MLLT6 COL15A1 IFT74 VWCE PARP1 STARD7 GALNS LIPA ANKZF1 VAV2 ZSWIM4 TTC32 BUB1B ZGPAT ZDHHC9 CTSL RAB11FIP5 TBC1D24

Column: 1471-2164-13-190-S5.xls-55_genes-CREB3L2
Caption: difference in connectivity between dose 0–10 cGy and dose 0–100 cGy networks. There were **5**  Additional file 5Genes with large connectivity differences between netCD1 and netCD2 at 3 h  Click here for file
Genes (51): PSMG1 TNFAIP3 C12orf60 ALDH1A1 CSRNP1 RNH1 OAF FAM110B RFNG PHLPP1 GAB2 INSM1 SMC6 HAPLN3 VGLL3 HNRNPUL1 RND3 CEBPG CDK8 GTPBP8 RTCB FAIM COL6A2 SIRPA IL6 UQCR10 PPP2R2C TICRR EIF1 JAG2 JUN MID1 NFKB2 BDKRB2 CNOT12 KMT2E BANF1 MLLT11 NHLRC3 DNAJC19 SNRNP200 TIFA CD58 ABCA1 LRRFIP1 IER3 EIF1AX SNX27 RUVBL1 NSUN2 RIPOR1

Column: 1471-2164-13-190-S5.xls-59_genes-URM1
Genes (56): F12 ITGAE RNLS ARID1A MRPL24 SKP2 TRIM23 NBR1 ANXA2 SECISBP2 APPL1 SLC2A1 KLF10 TACC2 NFRKB KCTD10 TICAM1 FOXO1 ZDHHC9 BMP6 EFNA1 RSU1 MAMLD1 DSTN MALSU1 MRPL58 RAD51C DOCK1 DPT WFS1 WASHC3 CSRNP2 CIAO2A AP2S1 FNTA CAT FOXK2 CCNG2 CLEC14A SYT7 TTLL1 MMP7 CYB561 DNAJA4 CRISPLD2 WDR25 DPAGT1 WDR7 EIF3D CHST7 SMYD3 SRP68 MED26 S100A4 PAK1IP1 PAFAH1B3

Column: 1471-2164-13-190-S1.xls-setA-GeneID
Caption: as the common DE genes between dose comparisons (DE genes provided in Additional file **1**)  Additional file 1Differentially expressed genes between 0 cGy (control) and 10 cGy, and between 0 cGy (control) and 100 cGy at time 3 h, 8 h and 24 h  Click here for file
Genes (746): ELK1 ERGIC1 SLC2A10 EFHD1 UBC TNFRSF1B TRAPPC14 MYO9B NOX4 IRAK2 ATXN3 COL24A1 PRMT6 CD151 EXD2 FASTKD3 ACKR3 PFKFB3 COA6 MED29 KIFBP SLC5A10 DNAJB6 RFX1 UBQLN2 MTOR KLK7 FAM171A1 OSR2 TBC1D10A LSS ABHD4 CASP1 IRAK3 YWHAB FAM13A PKN3 GLB1 CSNK1A1 MLLT11 RRS1 SMG9 AFTPH TNS1 ZNF598 ZNF394 MAMDC2 NBPF3 NDST1 TPD52L2 COA8 TMEM259 MIA2 REXO4 PAPSS1 BCL2L2 CEBPG KIDINS220 PKIG AFF3 CD109 IL11 ITGAE GRAMD1A P3H2 SLC25A14 RALY CASP4 PEG10 SLC5A3 USP5 SPATA18 TAFA3 ARPC4 SLC7A8 NTNG1 MVK DUSP19 WFDC1 HGS ZGPAT BCAT2 SQOR GLIS3 SYNJ2 GASK1B TIFA BMS1 CNOT12 EXT2 PCED1B TTC3 PSIP1 CAT CBX6 FKBP1A ALDH1A1 CCL20 FAM111B FRMD4A METRNL PON2 SLC39A14 CERS5 DTNA CYP26A1 IDH3B INTS10 AK2 ZNF91 TP53I3 ZNF34 LRRC40 MED16 UBE2E3 CEP250 SDSL HK2 PDE5A CPNE1 TRIM7 SHROOM4 DCAF6 PRDM4 SYF2 ELN IPO5 UTP23 SETMAR MXD1 BANF1 TRIM6 GRB10 RIOK1 SLC25A12 CD163L1 PNPLA4 IRF2BP2 ZBTB17 COL23A1 VAV2 GTPBP8 CTPS2 ZFP36 RPL7A PRAMEF9 NPDC1 FAM110B MIMS2 TERF1 TNFAIP8 EXTL2 RAB8B RAB40B TRIM11 DOCK5 UBL7 JUN FAIM TOMM34 ERP27 KRT16 ALDH16A1 SPRY2 APCDD1 PDPN SCN9A CORO1B SLC27A6 GDPD3 STARD4 TNFRSF1A CPED1 BCCIP MMP2 GDPD1 HOXD12 ANKRD29 PAN3 ANXA11 HAPSTR1 SLC2A9 BID KPNA5 BDKRB2 ATXN1 TIMP4 CGNL1 GRB14 TP53BP2 KMT2E TCF12 ITPR1 NPAT MVB12B FOSL1 DNAJB2 JAM2 TMEM109 SNRNP70 PCBP2 APRT KCTD10 TGIF1 WDR77 SEMA3E DBNDD1 CLCNKA SNX7 SLC41A2 TEAD4 TRIB1 SOD2 LY6E TTC31 TNFSF15 PRPF8 OLFML1 LMCD1 RARS2 ELK3 ASXL1 KBTBD2 ARHGAP22 PAG1 PIP4K2B MBD4 DENND3 NIFK HAS2 RETREG1 INPP5A PID1 DCLRE1C CYP1B1 SSTR2 TDP1 CEP19 FCAR DNAJC13 RIOX1 SLC35A1 RILPL2 PRKD1 PUS3 PRICKLE2 ETS1 CSNK1E SMAD6 NEDD9 AMMECR1L TSPO LAMB2 USP30 NKD2 PRIM1 PRELID3B TUBB2A ACVR2A SLC43A3 SRGAP3 NR2F1 ENO2 TMEM51 ZNF526 FOXF2 CPS1 LYRM4 PSME3 ZNF18 LRRC32 QDPR IL6 ITGB4 RAP1GAP XPNPEP1 EIF1 ZBED2 TDRD1 GTPBP6 PLPP6 GOLGA7B OAS2 UBE2J2 ATXN2L HSPA2 SIPA1 ADAMTS1 RFNG CEP112 CHCHD4 RHNO1 SRSF12 MCM6 B4GALT7 CCAR2 SSBP3 TNFAIP3 CERS2 GFRA2 SLC16A6 TMEM186 BCAR1 C11orf68 PAF1 BNC2 MCL1 SUPT5H OLFM2 NBR1 PLXDC1 WNT2 GEM TNIP1 RELB KLC3 BEX3 GAB2 ZNF750 GOLGA1 ESPNL SERPING1 PLIN2 LCE1B PSMD2 ARSG RAB11FIP5 TMEM14A FGFR1OP2 TATDN2 GSTK1 SNRNP200 THBS2 ZNF483 GTF3C2 RNF212 SULF2 TP53INP1 ABI3BP MPP1 MCRS1 UGGT1 MYO3B CC2D2A ENAH KCTD20 SPTY2D1 PELI2 HTATIP2 STX3 RTL10 TMEM185B AGAP6 NOMO1 RCAN1 SLC10A6 BCS1L PIM3 UBE2L6 MYL9 UBE2Z SLC8B1 PPM1K CSNK1G2 OSGEPL1 NPC2 LMOD3 SPATA2L ZFHX4 ADH1B JARID2 ALDH1B1 CHRNA5 SMPDL3A LRFN5 SLC27A1 SNRPB PTPN23 ATP2C1 CDCA2 CKAP5 NAXE FERMT3 PIK3C3 PTGES2 TSEN2 ADAM15 POLR1B GLE1 CPM NINJ1 PHYH ITPKC MTHFR TOM1 SLC33A1 HOXA10 CMBL PRORP DMPK BACE2 LTB4R2 CFAP74 STARD3 CDIN1 TMEM177 AP3M1 H2BC12L PPP4R3B ICA1 HERC3 ZNF653 TAOK1 PAFAH1B3 ATP2B1 ISG20 KLB BRPF1 CREB1 SETBP1 SPMAP2 FAN1 ERH HDAC9 CCDC22 CRISPLD2 GANAB TNFRSF6B FOS ZC2HC1A INO80 CACNA1G GRIPAP1 MEDAG ANKRD44 SUOX TSHZ1 EIF1B POLR3D PEPD GSDMB FKBP4 CA12 RUSC2 CTNND1 TH BEND6 PTPN21 SEMA7A LRG1 CLDN23 GCH1 SLC9D1 ZNF770 HNMT PRSS53 LSMEM1 NHLRC3 SGIP1 ASB9 ABCC4 RBPMS SERTAD3 APBA3 SATB2 TM4SF1 COL4A2 PLAGL1 TAF5L RAD1 YRDC PHYHD1 MPC1 DACH1 BABAM2 EDNRA ARHGAP28 URM1 DSCC1 SLC12A4 TTLL1 SLCO2A1 RSPO3 PTGS2 PAK4 EGLN1 IER3 ATP8B4 LOXL3 ELP2 GSTM4 FST AQP5 A4GALT GPATCH11 GNE PTH2 PPIL3 RSU1 SRFBP1 BHLHE22 PLAUR VDAC1 OXSR1 IRS1 CCDC89 ZNF181 MAN1C1 CD82 MFAP1 EFNB2 SGCD NELFCD ZNF586 RFTN2 TMX2 CCDC149 CXCL12 LIPA MYBBP1A CDK6 ADH1A CTSL GNA15 UAP1 GLT8D1 STK35 MDC1 NUMA1 GJC2 TBX18 PPP2R2C CYTH2 ACOX2 FAM20C SNRNP35 ADH4 ZNF787 RNF44 ACADVL MADD DRAM1 NAP1L4 TM9SF4 HEBP1 RAE1 SRP68 COL6A2 ANAPC5 MEMO1 AKR1C2 SLC7A11 OS9 ZC3HC1 BCAS1 C5 SLC13A5 PSMB7 ENTPD7 DNER SH3PXD2B ABCF1 LARP6 SERTAD1 WDR89 ARHGAP24 SYT7 TOR1A ATP6V1C1 CTDP1 C1orf198 ADORA2A SLC2A6 IDH1 GPRASP2 TICAM1 MGLL CYB5R2 POP5 CTNNBL1 CAMSAP3 TAMM41 GALM NGLY1 HNRNPA1 ERAP2 G0S2 DBR1 GAR1 UBE2E2 MTSS1 UBE2D4 CIC RAPH1 GNPNAT1 AMPD3 MEN1 CD248 DAAM2 MRPS6 KHDC4 CCPG1 PUS1 ASB7 UNC5B FMO4 BIRC3 MEPCE PRR14 DCTN5 SIRPA RNF144B NDUFAF5 ABI1 ZNF577 GPRC5A CLDN12 CNIH3 BACH1 PANK3 ASAP2 COL21A1 DHRS4 CCNE1 GJB3 RTL8B MRPL17 DDX55 HTRA1 PANX1 NR4A2 ETF1 STRN3 PLPP1 BAG6 POU3F1 GALNT3 TSPYL2 TMBIM1 TKFC RUFY3 RNH1 RND3 JOSD1 TLE4 SCN4B SNX21 ZDHHC9 NBPF11 IL1RAP HACD1 SEH1L TMEM107 FH KAT5 SLC35C1 ABCA12 ST14 ACTRT1 BTN2A1 METTL21A ANKRD10 PFN4 PSMD4 CCNG2 NRP1 GALC PPP2R5B CLEC11A SPHK1 IFNAR2 ZNF423 IRX5 LURAP1L SLC7A6 ITPK1 JAG2 DIS3L ZDHHC3 DACT1 TMEM17 DDX42 NDN GBA3 HERC1 FMNL2 INO80E ARSJ HDHD5 ARAP3 LRRFIP2 ABCA1 LRR1 PTGES EIPR1 MTFP1 ADORA2B POMZP3 TRIM9 WDR7 ATG14 APCDD1L HSPH1 PEMT MYCBP2 ZSCAN18 CNOT1 DCP1A ISLR RHOJ RCBTB2 SORBS1 RMP64 INTS12 CCDC25 NFKB2 PPP3CC TMEM63A SIAH2 VGLL3 PDGFD DCLK2 MAMLD1 MMP1 WTAP EID2B SLC6A15 ALDH4A1 RGS4 RUNX1T1 DLL1 USP48 PHAX GFOD2 G6PC3 PUS7 RAB25 SLC18B1 ALPK1 UGT1A6 MRPS18A YPEL2 C4orf33 SUGP2 AFAP1L1 HSPA9

Column: 1471-2164-13-190-S1.xls-setB-GeneID
Genes (489): RAB25 MAX DNAJB12 CAD HERC1 RSPO3 HERC3 MTPAP SAFB2 ANAPC15 PHYHD1 EIF3F SEMA7A OSBPL8 CASP6 KCMF1 VLDLR RPL4 LIAS PPFIA4 RTCA SH3GLB1 NDUFS2 COL23A1 ZNF646 HDHD5 CNOT1 COQ6 KRT16 LMCD1 MOCS2 C5orf15 EXT2 ITM2C PRPF8 BRSK1 PDLIM7 CYBA TLR2 FUS TPST2 PAN3 MVK SLC5A3 SPRY2 SLC39A7 SLC9A9 INTS10 PKM PGM2L1 SRGAP3 CEP112 SDSL GAGE4 RETREG1 S100A4 CTBP1 AIFM1 SRSF5 COPS4 TENT5A SNRNP35 IFFO1 DNAJB2 SZRD1 PTGES2 TRMT11 DYNC1H1 RNASEH1 AEBP2 LCE1B POLD1 HOXD12 CAMSAP3 PSD LACTB TRAPPC1 ADAM15 RSL1D1 LRRC32 CRISPLD2 SLC27A5 MRFAP1L1 ANXA11 PTCD2 CPEB4 MIA2 PCBP2 PANK3 POMT2 VPS39 CD109 PUS3 SDHC CDCA2 CASK OGT ZNF335 SPTY2D1 SOX15 FABP7 NKD2 IARS2 STRN3 PISD PSME3 RPIA SLC41A2 KXD1 CASP4 LRFN5 URM1 ACTRT1 ATP6V0E1 BCAR1 NAXE AQP5 TNFRSF6B ZC3HC1 SAR1B RTL10 RUFY3 DYNLT4 SERTAD3 CCDC89 NME4 SMIM29 OSR2 NIN SMG9 NBR1 EWSR1 MRPL55 SLC26A1 SMUG1 DNAH6 OAF AZIN1 BSG NUP35 TMEM131L NUCB1 TSPO MAFG BRD9 CLEC11A PPP2R2C CAMK2D CADM4 JAM2 TNFRSF1B ATP5PF SSBP3 SLC8A2 GLO1 TDP1 SNRNP25 NDST1 MEMO1 ASB7 SLC35F5 SEH1L NRSN2 NPAT UBE2L6 NR2F1 DLG3 AMZ2 ARHGEF1 TNFRSF10C FAM111B HSD17B1 SERP1 SPTLC1 ABHD4 CLDND1 THY1 MTA3 CHD2 DNAJB6 FXYD1 GRINA PODXL2 ZNF181 PSMA1 BPNT2 SLC35E3 CYREN GIPC1 MEIOB ZNF706 PEDS1-UBE2V1 MTMR3 EBAG9 MPP1 ACVR1 OSBPL11 YPEL2 JKAMP SOBP RPL7A SRPRA PCDHGB6 SAP30BP SNRPC ATXN3 ACTN4 HNRNPA0 ASAP2 CLASRP TKFC KMT2E HOXB6 NPC2 E2F2 SLC27A1 CD82 MBOAT7 GSTM4 ZNF155 FASTK MUC1 CDC16 PPP4R3B TMEM51 DARS1 SLC10A6 RIOK3 GBA3 KLK12 NTNG1 H2BC12L SUGCT NFKBIB HECTD2 FEZ1 BCL3 MTHFR SLC12A4 SPATA7 ABI1 KCTD18 SYF2 IL36R TCF20 TERF1 RHOT1 IPO5 LNX2 NDUFA12 ABCA12 MCRS1 PPM1G DST SEZ6L2 PCED1B U2SURP RNF19A PPHLN1 APRT C9orf85 ITGAE SNRNP70 PCNX1 SUOX AMMECR1L KLC3 TOX2 MAPK8IP2 RRS1 ATXN1 MFAP1 GALNT3 ITGB6 SNRPD3 RIOX1 KAT5 CRYZL1 PTPN12 GOLGA1 NCKAP1 CCDC8 BET1 FEM1A MAPK10 UBL7 PRSS27 EIF3E TOR1A DYNC2LI1 ARV1 MVB12B TRAPPC14 UGP2 CD2BP2 SPSB1 BANF1 CCNG2 SLC7A6 CCDC22 PEMT CEP76 SUN1 GBF1 ANKRD10 CBLB FXR1 MRPS6 MUTYH GLB1 RAET1G GLE1 NR2C2AP NAP1L4 GTF2I BLOC1S1 MME ABCC10 SLAMF9 TNFRSF1A DCAF6 ATPAF1 ATP6V1C1 IVNS1ABP CHST7 FBXO38 TMX2 CPEB2 EVC DZIP1L URGCP CNPY4 RASIP1 ZNF18 CYTH2 RABGGTA AGPAT1 ISLR ADORA2B FAM117B OLFML1 SELENOS USP33 NEDD4L GABARAPL1 TAF1C LPAR6 ESPNL HM13 WDR77 ARHGAP11A ENSA SAMHD1 PATJ SNX7 RFNG GRB10 IPO4 SERPING1 KLRK1 ZMYM5 ALDOA THUMPD2 SGIP1 NSF HNRNPDL SYNE2 PRELID3B SLC30A3 SREK1IP1 SECISBP2 ZNF404 MCFD2 MXI1 PRPS2 DHX40 COL6A2 EXOSC10 INO80 FAM107B POU3F1 BCS1L STK39 INO80E ZBTB45 STAMBP ITGA10 FLCN RNH1 ZNF598 AKAP13 LONRF1 PLOD2 CLK2 ZBTB21 GJB3 ANXA6 UBC PAFAH1B3 ERO1A AFAP1L1 RAB8B ZC3H3 ZNF627 SNPH PSMB7 LIG3 ARMC8 ADH4 WDFY3 PLIN2 ITGB4 CLIP4 DIAPH1 PTTG1IP TMEM177 BCL2L2 PPM1A TMEM259 NIFK AP3M2 TM9SF4 RBPMS HDLBP RPL39L FANCG PIM3 ZNF586 CORO1B HPS3 CEP250 SLC2A9 WDFY1 MDM4 PCDH10 PIGO GBE1 EFNA1 DBNDD1 G6PC3 MTSS1 DPAGT1 CCDC77 ITPK1 SCMH1 LSMEM1 SIGLEC8 DGKA MTMR12 PELI2 THBS2 OSBPL2 SMAP1 SLC25A43 C1orf198 TEAD2 PTPRA GAB1 EIF5 SEC22C RAPH1 HOOK3 HSPA14 PLEKHO2 SHOC1 LOXL3 TAF1D EIF2A FNTA SURF6 APMAP TMF1 DIS3L2 FAM13A SRRT CD58 USP5 NFRKB HDAC9 FGFR1OP2 CNOT12 CSNK1A1 PPM1D KRT7 BRPF1 ATP5PB GOLGA8B MCM7 POP5

Column: 1471-2164-13-190-S1.xls-setC-GeneID
Genes (924): DTX2 TIFA SLC26A6 PHAX TPGS2 FOSL1 SQOR PIK3C3 MTHFR DOLPP1 LRRC40 OLFM2 ARSG PDE3B SLC12A4 MMP2 ZNF654 GFPT2 NUP62 NDUFAB1 ALPK1 ABCA1 PDLIM7 TADA3 CNOT12 DCAF6 MCM6 ZHX2 FMO4 PUS1 PDLIM4 P3H2 SLC2A1 GGCX NUDT18 STC1 IRX5 IER3IP1 MLLT6 HNRNPA1 SMPDL3A PCED1B CCDC68 FLNB ISG20L2 GEM CENPA TMEM14B CDKN1A HGS SATB2 RUNX1 CENPM TAOK1 TBC1D24 DNAJA4 IVD SZRD1 SORBS1 AFAP1L1 CCNB1 BANF1 MRPL58 ZFAND5 RBM33 ZNF91 C5 CA12 PDE5A ENSA MTRR MEN1 DLX1 ANKRD29 TP53INP1 PKN3 S100A4 GRIPAP1 TCF20 KAT5 FYN EIF1 GRK5 MRPL24 ARHGEF2 MRPL11 KIF26B SUOX TRPV2 MYBBP1A SLC2A5 G6PC3 LARGE1 HNRNPUL1 XPO6 SNRNP70 CFAP300 HTRA1 C12orf60 TRIM9 SEMA3E FAM133B TKFC PCNA ADH1B LAMA3 LLPH PHYHD1 RAET1G MRPS30 CUX1 PNPLA4 GALNT3 ACVR2A MAGOHB WRAP73 UBE2C WDR82 WTAP WDR25 IL11 ATPAF1 ADH1A PRIM1 LOXL4 HNMT DOCK5 ARAP3 GGA1 PIR PSMG1 CKS1B AKAP13 ZSWIM8 FAM234A TSR1 PRTFDC1 CIAO2A MAD2L1 LRRFIP1 NUP35 XPO7 DTNA FKBP14 WDR89 ARRDC3 CASP6 SYT7 PTK2 TNIP1 SUGCT PIM2 DCUN1D5 NTPCR CAMSAP1 IL13RA2 GAB2 TRIM23 A4GALT COL4A2 TICAM1 TBC1D3G SLC43A3 ITGAE DCTN5 ACTA2 RELA AKAP10 TNFRSF10A MRPS18B MRPS11 PPM1K GTPBP8 AFF3 EHBP1 CEP19 ZSWIM4 MPC1 IL37 IGFBP3 AMMECR1L KLC3 ZNF337 TMEM259 TUBB2A ALDH1A1 AUNIP INTS10 UPF3A POMGNT2 CHEK1 EIF3D SH3PXD2B TTC32 MUC4 ANO10 TRIM8 GALM OLFML1 SKP2 EIF5 CLDN23 C2CD4B DOP1A TFAP2C SRGN RPL21 ADORA2A STEAP3 NCS1 ELK3 SAAL1 NDRG1 INTS12 GTF2H1 CYB561 SLC25A3 PDLIM2 HOXA10 DDX42 CDKN2C CNOT2 TSPO SDHAF3 CHD1L ZNF577 COQ8A DNAJA1 EFNA1 MYO9B SOD2 CAMSAP3 CKAP4 MTX2 BAG6 TGIF1 HSD17B1 SLC2A9 RAD23B CERS2 HMGB2 IRAK2 GLIS3 KIF1B UBAP1 NOMO1 FRMD4A PANX1 ZNF684 ZNF773 RPL17 ALG1 GNPNAT1 BMP6 RAB40B NUCB1 NHLRC3 CREBRF CELSR2 FNTA WASHC3 TERF1 CDCA8 EDNRB MCAT GRIA3 VGLL3 BIRC3 CKAP5 INO80 ARPC4 SMC6 IRAK3 CDKN3 RNLS TROAP WFS1 RFC4 C1orf53 DORIP1 MAPK10 ITM2C LOXL3 DHX37 EID2B TMEM14A ENTPD7 SLC27A1 FCAR ANXA2 ZFYVE9 POMZP3 ATP2C2 PPP2R2C USP2 JKAMP BBX CXorf38 IFNGR1 TAMM41 WDR6 C5orf24 HOXD12 MME SAMD14 H3C8 TICRR ANKRD44 EDNRA ADAM33 COMMD4 ZNF394 MYO3B SDR9C7 METTL21A CEMIP ZNF514 EXO5 TENT5A VEGFA MAMLD1 PHF10 RCAN1 HNRNPU CHRNA5 OSBP SMAP2 SGPL1 ANGEL2 BID PCBP2 MSRB1 AP2S1 HMGN4 RILPL2 OIP5 CCNG2 PID1 FEM1A EIF2B5 C4orf33 EPHX3 MIA2 SIRPA ALG5 CUL4B APP FAM167A NAP1L4 LAMB1 XPNPEP3 PRSS53 ACOX2 RPL7A BRPF1 NDST1 CLEC14A PEX5 VWCE SUPT5H NFRKB JUN CYP26A1 BMP4 MLLT11 ANKFN1 DSN1 CCL20 TBPL1 SNX27 CRISPLD2 AKR1C2 TMEM176A DBR1 TSPYL2 GSTK1 GPRC5A RTCB NAXE SLC37A3 CDK2 HYLS1 TRIM7 UGGT1 B3GALNT1 AIG1 ALDH4A1 CDK8 RND3 ZNF483 MEF2D CXXC5 BCAR1 TSPAN6 KHNYN XPO4 TMOD3 CDIN1 TAFA4 SNRNP200 MEDAG CST3 TCIM ITPKC CFAP44 DPAGT1 PROCR COL17A1 SH3GL1 SLC2A6 FKRP CCAR2 USP34 PFKFB3 SEC22C BARD1 SAPCD2 LMOD3 ARID1A BEND6 MTCP1 P4HA2 EHD1 FHL2 ABLIM3 TMEM177 ARID4B GLT8D2 ACKR3 PIDD1 ABHD4 MORC2 INSM1 FZD4 SCMH1 COL15A1 YRDC TMPRSS11B ATXN1 PDPN APCDD1L MMP7 AGAP3 LYPLAL1 KDELR2 UBC ARF4 IRF6 SECISBP2 FXR1 ALPK2 TNFSF15 HOXD13 SMUG1 IL6 TJAP1 MTMR3 TMEM17 FUBP3 FZD2 NQO1 C9orf85 BIRC5 PITX1 CREB1 SLC66A3 GYG1 RELB TYW3 ABCF1 IGF2BP3 STAT3 FOXO1 PUS3 RASL11B NRCAM CSPG4 GAR1 SLC8B1 NUDT6 TTLL1 PTGER2 MND1 LRG1 MYCBP2 KRT16 PTGES PTGS2 NFKB2 ANAPC5 DSTN DCAF12 CCDC25 URM1 GAB1 NUMB LRR1 CIART QTMAN ZNF586 SIRT5 POLR1B MID1 CSRNP2 NOTCH1 JARID2 MYO9A TNFAIP3 TMEM200A IGFBP5 BTNL2 ZNF18 OXSR1 RNF38 RUVBL1 RPP40 EREG RRAGB USP1 AZIN1 GNA15 LIPA CISD1 TACC2 ITGB4 ZC3HC1 GSK3B STX5 ZMIZ2 PRDX5 OAF ITPR1 XYLT2 KIF20A RSPO3 NAP1L5 ZNF627 SHROOM4 CEBPG CLOCK IL4R TMTC3 SERPING1 ISLR RNH1 RHOBTB3 PRPF8 UBE2E3 EIPR1 PTS MVK MED26 MRGPRF FAM110B RANBP1 HM13 SMAP1 F12 ZFP36 AMPD3 FAM219A GTF3C2 PHLPP1 PRADC1 LCMT1 SALL1 CHAF1B HERC3 MIEF1 TNFRSF6B MFSD8 SLC15A3 UQCR10 NEDD4L CCDC89 DPT CTNNBL1 KCTD2 CGNL1 PARP2 DUSP19 SLC10A6 RNF144B PYM1 STING1 BMS1 HSPA12B SULT2B1 RAB25 CFAP74 NMU ACADVL FH CPM PSRC1 MAN1C1 PPM1A PPARGC1B SAMD4B THAP1 TAP2 CSRNP1 RNF44 JAG2 TPD52L2 STX2 MALSU1 MED6 VPS13C RIPOR1 PSMF1 CDC42EP1 RMI1 NUSAP1 TNFAIP8 DPYSL2 WLS ATG10 MUC1 SREK1IP1 TDRD1 EIF1AX PCLAF TNFRSF11B SMARCC1 NINJ1 THY1 PFKP WNT2 DNER NKD2 SOBP CHST7 TP53I3 CTDP1 CEP112 SERPINB4 LACTB2 TOLLIP ERCC8 H2BC12L WDR7 KMT5B CAT SMG9 SNRPB KMT2E METRNL NBR1 STK39 FAM171A1 ACTRT1 KIAA0408 GDPD1 ASXL1 VPS39 YY1AP1 CD82 RBPMS RAP1GAP ZBTB46 MRPS9 RRS1 YEATS4 HACD1 NRIP3 TBC1D7 HSPA2 TCF12 RAE1 PAFAH1B3 VAV2 STK40 RPL26L1 MAML1 POFUT1 OSR2 SDSL RFNG RAD51C GBE1 PTPN23 UBL7 FAIM ALDH3B1 ANXA5 PAK1IP1 CMBL GSDMB HOOK1 NAMPT PRRG4 KLF10 BACE2 POP5 SSX2IP ZMAT3 FGFR1 EIF3F SUGP2 SPATA18 CXCL12 EIF3B PPFIBP2 MGLL FOXK2 CHERP CCDC47 UBE2E1 ADAM15 RAPH1 PGM1 RGS12 SNAPC5 ZDHHC9 FBXW2 ATXN2L RBL2 LIAS RNF214 CYTH2 ATF5 IER3 FBXL20 TNFRSF10C G0S2 PLGRKT TNPO1 RALGAPB PANX2 RSU1 AACS IFNAR1 ZBTB20 HNRNPA3 TCEAL4 BCAT2 DHRS4 USP14 NTNG1 GLUD1 NPAT GPATCH11 GPAM BRD2 NSF C3orf52 CD59 NDUFAF5 CSDC2 ASB9 ZMYND8 KDELR3 HAPLN3 FKBP4 TEX29 GJB3 PHYH PRORP SIN3A LRRC32 BLZF1 RHNO1 TCEA1 TMBIM1 C1R SRPRA PTGES2 ARTN APPL1 KCTD10 ZNF549 PEDS1-UBE2V1 CHST15 DCP1A RHBDF2 SPIN1 CTSL ETNK1 ERAP2 SYTL2 MIMS2 NSUN2 BASP1 MYL9 KPNA5 SRP68 VDAC1 BCL2L2 F11R XRCC2 NDRG3 PPIC SAP130 NRP1 APRT GPRC5C SMG5 KIF24 DNAH6 TAS2R38 VAV3 GRAMD1A KCTD20 MPZL1 UNC5B BCORL1 MAP7D1 SMYD3 PLOD2 TATDN2 STMN1 ZC2HC1A PIGO MXD1 ST3GAL1 COL6A2 STK35 ZNF33B TRIM13 MAMDC2 AKR1C3 SQSTM1 LUM P2RY11 DNAJB14 RASSF2 SLC35A1 NPLOC4 RAB11FIP5 VAMP2 CLEC11A METTL5 WFDC1 ZNF500 TEAD4 DST NOX4 RB1 SPIRE2 SLC11A2 SLC41A2 KLK7 THBS2 ACAT1 SPRY2 CD58 MYO18A CASC3 ZNF598 ZNF770 CYB5R2 DACH1 NPC2 OLFML3 LOXL1 KHDC4 METTL16 FOXF2 SETMAR AHSA1 TCEAL3 BDKRB2 PI4KA ILRUN S100A16 MOCS2 FOXO4 WSB1 HOXA9 RNASEH2B PRKD1 HOXA6 DNAJB6 LSS INPP5A ADH4 FAR1 WAC MEPCE TDP1 PIGG JAZF1 RAD1 CRTAP UBE2Z DOCK1 COA8 PLPP6 MCM3AP GLT8D1 CLIP2 EFHD1 DAZAP1 WDFY1 VHL NUDCD2 GNE PDCL CD320 IL33R BCS1L SYNC MARF1 ZNF551 DNAJC19 FOXQ1 HOXA13 PSMD2 SERTAD3 LCE1B PCGF2 SLC39A14 AVIL CREB3L2 EEF1B2 MELK CD151 SLC13A5 UBE2T TRMT10C INO80E ELK1 PCK2

Column: 1471-2164-13-190-S1.xls-setD-GeneID
Genes (937): PISD TEK CLK2 IP6K2 CAMK2D POMZP3 EXOSC4 C1R VMA12 SLC2A1 CBLB LAMA3 CIAO2A ANAPC15 PODXL2 SEC11C LRRFIP1 GPT2 DCUN1D5 NUCB1 NDST1 ZNF304 SUPT5H SNRPD3 NAXE PDE3B CPB2 FKBP1A PAPSS1 SNRNP200 TRIM13 SLC7A6 UBL7 SIN3A MEF2D ATP2C1 ATAD2 IFNGR1 PRDX5 TP53BP2 PBRM1 MME GPAM HMGN4 SIRPA SIPA1 RND3 DHX37 RPUSD4 WDR25 MUTYH KIF1B FGR LEMD3 SMIM29 PPP2R2C RUSC2 UBE2T TCEA1 DHRS4 NMI RSU1 EEF1AKMT1 NBR1 GTF2H1 TAF5L AP2B1 GPR37 ZNF438 KIFBP TTC4 SUCLG2 MAD2L1 TRPC4AP KLHL25 BANF1 RNF150 SERTAD2 POC5 ZNF646 INO80E PRDM4 GOLGA7B ATPAF1 ELK3 NUDT18 PCLAF PCNX1 CYB561 MTRR SECISBP2 WFS1 NEDD4 POMGNT2 TP53INP1 PHYH SERPINB11 CLEC11A PRPS2 CUX1 RAD51AP1 TJAP1 ARSK PAPSS2 DTL JAG2 CA12 RTN4IP1 STRAP RNLS ZMIZ2 OIP5 OSBPL11 PEDS1-UBE2V1 SGPL1 RHOA ZMAT3 TP53I3 SUN1 WFDC1 PRPSAP1 NEDD4L CLOCK ZC3H14 BBS9 FANCG PPIL3 HAPSTR1 LAYN MAT2A PEX5 DSTN MIEF1 MRPL35 ZNF750 FGF7 CFAP44 TSPO APRT UBE2E3 MYO3B JARID2 FNTA TAFA4 TNFAIP8 CD58 ALG5 LRRC51 SRP68 SDHAF3 PHF10 NSUN5 PRADC1 CTR9 CDK5 RRBP1 UBE2D4 MRPL4 STK39 ANKRD12 IL6 SNTB2 RUVBL1 PSD CREB3L2 ZNF627 AFAP1 USP34 CHD1L CAMSAP1 METTL26 PAFAH1B3 FYN ZNF395 POLR3B CDCA8 HS3ST2 OR2A14 ZHX2 TMBIM1 ASB7 USP5 CKAP5 RPL39L CDC25A RPL21 FKBP3 CKAP4 JAM2 HIGD1A SRI NFRKB KDM5B LRFN4 IGFBP5 ALDH1A1 TRIM23 MAGOHB SAAL1 SERINC3 CDKN1A AIG1 AKAP10 STAT3 NPLOC4 TMEM106C GSDMB PRKD1 OAS2 LIX1L P2RX3 L3MBTL3 CSNK1G3 RAPH1 WDFY1 MAMLD1 PEG10 SESN1 HNRNPUL1 H2AZ1 WNT2 SNX27 SNRNP25 HGS ALAS1 ZSWIM8 ACOT12 DCAF12 ANTXR2 PTGES3 HMG20A ATXN2L LRRN2 UQCR10 CLEC14A CAMSAP3 TBC1D7 SPRY2 ZSWIM4 GRK5 IFFO1 SNRNP70 OSBPL3 FEZ1 UBAP1 HAUS6 COMMD1 PHYHD1 ZNF615 RBM33 CYP4B1 SCMH1 EPHA4 ZNF768 TMEM186 FBXO30 ITFG2 CDSN ZNF586 PSMC5 HSD17B1 LAMB1 PPM1A PSMC3IP TMEM87A EDA2R RAE1 RASIP1 LAMA2 SLC35B4 ARID1A ZDHHC9 ADI1 C1QBP VGLL1 GRHL2 RFC4 SET ARHGEF5 PPIH CDC42EP1 SHQ1 CASP9 PFKM NSUN2 IRS2 PIGN ZDHHC14 XPO7 MLLT11 CYB5B MED26 COQ8B AZIN1 BMP6 SPSB1 PA2G4 OLFM2 SELENBP1 PCDHA7 CXXC5 TICRR B3GNT3 DNAJC19 NCKAP1 GSK3B WAC ZFP64 SORBS1 PRTFDC1 SLC2A5 ISG15 KEAP1 PTGER2 MCM10 CHST7 PSMC6 DPP3 RAB5C NUDCD2 WRN SMUG1 ERI1 PSMA3 PPFIBP2 ATG12 RGS12 PAK1IP1 DPAGT1 DNAJA4 ZFYVE9 KIAA0408 RNF144B TFPI PTS BACE2 DHCR24 COQ3 RMI1 YY1AP1 PDHA1 SEZ6L2 IKBIP MAPK8IP2 RANBP1 TAF1 TRIM33 ABCA1 POP5 PRSS53 SLC18B1 HSPA4 PSRC1 TOLLIP COL17A1 AGPAT1 DDX42 LRR1 URM1 SOD2 MTCP1 APPL1 SATL1 CSRNP1 MRGPRF VHL AVIL TACC2 ITGAE EIPR1 HACD1 SNRPC CTDP1 ARTN CSNK1E PDLIM7 RIOX1 PDGFD AOPEP EIF1 FUT4 TMTC3 OASL ZMYM4 ZCCHC8 DBR1 STX2 ERAL1 HAPLN3 SLC25A3 MUC4 ANKRD16 APMAP KCNE4 ATP2C2 SORT1 OSBPL8 PROCR MTX2 SNPH DUSP19 FXR1 HDLBP ELP2 SIAH2 IFNAR1 MIMS2 RABGGTA LRRC45 GLUD1 SMC6 RAD51C ABHD4 ETNK1 CEP250 RHNO1 RELN MEN1 PPP2R5A ITM2C PTK2 SKP2 SLC66A3 RUNX2 FOXK2 MRPS18B IGFBP3 EIF2A SLAMF9 SLC39A7 ARMCX1 GINS2 KDELR2 SRGN TSEN34 PTRH2 TMEM259 EIF1AX ARRDC2 MSL3 NR4A2 MLLT6 TMEM177 GRIA3 PPM1D TFIP11 CFAP300 SERPING1 CDK18 BCAT2 PLEKHG5 LACTB SMARCD2 CDC7 RB1 CYP26A1 PPFIBP1 PTH2 BRD2 BABAM2 PTGS2 MDM2 NQO1 RNASEH2B ATP1B3 NR2F2 KLK12 TMOD3 TBPL1 ZFP36 GYG1 MYO9A ZNF526 NHLRC3 ZNF277 PNRC2 ZNF211 SEC31A GBE1 KRAS OAF BAG6 AUNIP CHERP CDC37L1 CENPK WDR7 NCS1 E2F6 C2CD4B TRIM9 EIF5 ACOX2 IL1R2 PARP1 ALDH1B1 ZNF692 FABP7 TTLL1 UBC KLC3 FAS MTMR12 SHROOM4 FBLN2 C14orf119 DCAF6 NFKB2 ZFYVE1 PRKCD SH3BP2 PRORP CCNG2 SYT7 HECTD2 KCNS1 SUOX INSM1 SLC27A1 IL4R RAB22A HMGB2 ELF2 DNAH6 EFNA1 PITX1 CDKN3 TRIM6 DARS1 KLF10 PCGF2 GSTM4 LTAP1 FAM162A AACS SERTAD3 PIDD1 EIF3F UBE2C ZNF134 KDELR3 RPP25L THBS2 TOB1 ZNF598 HTATIP2 SRPX HEBP1 PSIP1 GPRASP2 RFNG GADD45A ST3GAL1 ODF4 ESS2 FST ZC3H10 RYK RAB30 HOXA9 IL18R1 POP4 ACSL4 DIP2A JUN SERTAD1 SRA1 GDF15 SRFBP1 G3BP1 LOXL1 OSGEPL1 MRPL11 CUL4B MALSU1 SOS1 CD320 MAPK10 POLR2G HSD17B6 MORC2 F11R SLC26A1 FAIM NME4 SRSF12 SNRPA ANXA2 CENPM SIRT5 CSNK1A1 G6PC3 B4GALT3 TICAM1 BDKRB2 SLFN12 TNPO1 DPT MRPL58 FOXO1 GINS3 ANXA6 UPK3B BID TMEM44 ORC1 F12 DDX17 KHK TFG RPL26L1 NR4A3 DYNLT4 RMI2 EDNRB ZXDC UBE2D2 BNIP5 NDUFAB1 TCF20 DOCK1 IFI44 EPHX1 IQCK CD151 PITRM1 PTCD3 UIMC1 CCM2 DHRS9 RPP40 BCL7B DCLK2 MELK PTPRF CCNL1 TRAPPC14 PLAGL1 PDIA4 ENAH RRS1 NTHL1 ERAP2 MUC1 RABEPK WASHC3 CSTA FAM110B NOTCH1 CST3 TMEM14A IER3 IQSEC1 TMEM89 ACTRT1 SNRNP35 KRT7 PARP2 SLC27A5 XPO4 PKN3 FGFR1 MTHFD2 GTPBP8 FKRP RAD1 CEBPG TRAPPC1 RAP1GAP PGM2L1 MYL9 INTS6 MED6 VGLL3 ZNF337 SLC9D1 NUMB GAB1 CREB1 AKAP13 STOML2 MADD PMAIP1 METTL16 OSBP H2BC12L BEX3 CDIPT NMT1 RNH1 C12orf60 ADAT2 RBL2 COL6A2 VEGFA NDUFAF5 POGLUT2 SCAF4 TMEM141 LSS SLC35C1 PRKX FNDC3A RNF213 YEATS4 RFX7 TCIM AKR1B1 NBPF3 TIFA PPT1 MAML1 ANLN TENT5A PEPD SUMO1 TMPRSS11B ZNF770 FOS ENSA DOCK5 C3orf52 TAMM41 HYLS1 EXOSC6 TMX2 YWHAE SPA17 DNAJA1 CXXC1 PDE4D CREBBP SLC10A6 CNPY4 CRTAP MMP7 RFTN1 MXD1 BRD1 BCL7C GRIN3B ORC3 UGP2 BCL2L11 PARP6 TNFRSF10B CDK13 AP2S1 MRPL21 PXYLP1 TRIM52 PFKFB3 NAE1 RAB25 APEH SATB1 TMEM109 PPIL1 GCH1 CENPF FOXQ1 FZD2 ABCC10 FBXW7 TUBA1C U2SURP RAET1G FBXL20 RTCB CADM1 CHAF1B CSPG4 XG MEDAG SFPQ IL1RAP EPHX3 KCMF1 SETMAR METTL5 DDX49 FRMD4A CDK8 FNBP1 HIVEP1 MID1 ACADVL DDX39A PLK1 GSTM1 EHBP1 DST LSMEM1 SMAP1 LOXL3 NUDT6 RHBDF2 PIR CEP19 ZC3HAV1 LIPA CEP112 ITGA10 GJB3 HM13 CCNE2 HNMT PGM1 RANGRF STING1 RBBP7 APCDD1L RAB11FIP5 ITPRIP MPP1 RARS2 ITGB4 B3GALNT1 STMN1 CD36 PTPRM KCNS3 BLTP2 ZC3HC1 GOLGA1 ELN SUPV3L1 SSBP1 CSNK1G2 MVK S100A4 LYPLAL1 KDM4D GAB2 XPNPEP3 NPC2 TRMT10C ABITRAM RBFOX2 NINJ1 S100A16 KCTD10 ERH PDPN CDIN1 ARRDC3 CNOT12 CDIP1 VDAC1 CDK20 WIPI1 CD82 GPRC5A CC2D2A TADA3 AIF1 SUGCT YJU2 TRIR SLC2A9 ACKR3 VWCE MRPL24 NTPCR TMEM14B PHLPP1 PPFIA4 TTC31 GGCX NFKBIB RIPOR1 FRMD6 SMYD3 SAMD9 QDPR PRKRIP1 PSMG1 HIBADH EIF3D DCTPP1 TDP1 UCK1 P3H2 ALPK2 SRPRA WTAP TKFC RETREG1 ZBTB4 CAT PXK RSPO3 FAM219A POFUT1 ATG10 SMPDL3A NSF ITPKB ARHGEF9 RNF217 LY6E RASSF2 NTNG1 DRAM1 DEAF1 ZNF18 RIOK3 LLPH MARF1 ZNF875 HOXA10 CSRNP2 AMMECR1L GOLGA8B TYW3 SPOCK1 KMT2E EFCAB11 CCDC89 STAG2 TNFAIP3 ARL6IP4 SATB2 BCL2L13 EREG PHAX AUH LEPR CRISPLD2 IL11 ARHGAP11A STRN3 P2RY11 DZIP1L TRPV2 COMMD4 AKR1C3
